Paper: PMC8261504 (part 4 of 183)
Source: Rummagene, which extracts columns of genes from supplementary tables. Genes are given as human symbols even where the study used another organism, and not in the table's order.

Column: ADVS-8-2101458-s008.xlsx-S_Table_8_2_TCGA_cell_death-Unnamed_177
Caption: Supporting Table 8.2  Click here for additional data file
Genes (32): AFM, ANKMY2, BACH1, BIRC5, CAPN6, CEP55, COL4A2, CTSC, DUSP6, FARP1, FOXA1, FTL, GCNT2, HFE, MAP2K1, MAPK9, MTIF2, MYH10, NPFFR1, PIBF1, PIK3CB, PKD1, PLEKHA3, PPA1, RAB21, RAB38, SLC25A23, SLC29A1, TICRR, TMEM158, TMPO, UBE2K

Column: ADVS-8-2101458-s008.xlsx-S_Table_8_2_TCGA_cell_death-Unnamed_178
Caption: Supporting Table 8.2  Click here for additional data file
Genes (32): ATP6V1B2, CDK3, COX16, DUSP7, GPD1, GSK3B, GTF2I, HLA-A, LAMC1, LBR, MAP2K2, MED15, MEST, MNS1, NR1I2, PIK3CD, PNMT, PTGER1, PTPN9, RASSF5, RFC4, RGS18, SGMS2, SPTSSA, SUPT6H, TFPI, TGDS, TIMP3, TLR6, TP53, ZHX1, ZNF43

Column: ADVS-8-2101458-s008.xlsx-S_Table_8_2_TCGA_cell_death-Unnamed_179
Caption: Supporting Table 8.2  Click here for additional data file
Genes (32): ACSM5, ARMCX6, BCCIP, BCL2L11, BTG2, CA13, CD207, CDH11, CENPA, CLN6, EBAG9, EBF3, EGR1, FBXO9, GALK2, HEYL, HIC2, HLA-B, LSR, MAP1LC3A, MAP2K3, MARCKS, PIK3R1, PLBD1, PSORS1C2, RAD52, RPL14, SLC44A2, SOS1, TNFAIP3, TNFRSF4, VTA1

Column: ADVS-8-2101458-s008.xlsx-S_Table_8_2_TCGA_cell_death-Unnamed_180
Caption: Supporting Table 8.2  Click here for additional data file
Genes (32): ABCA1, ALDH4A1, ARHGEF25, ARID3A, BET1, BIRC2, BRS3, CEBPB, DHRS1, DNPEP, GPR146, GUCY1A1, HLA-C, HTR1A, KDM4B, KMT5A, LSM7, MAGEF1, MAP2K6, MPHOSPH9, MRPL57, MYOZ1, NOPCHAP1, PCGF2, PIK3R2, SECISBP2L, SEMA3D, SLC22A23, TUBA1A, TYK2, UBR1, ZNF142

Column: ADVS-8-2101458-s008.xlsx-S_Table_8_2_TCGA_cell_death-Unnamed_181
Caption: Supporting Table 8.2  Click here for additional data file
Genes (32): AKAP7, AQP9, ARMC5, BCL3, BRAP, C6orf132, DCTN4, EIF4A1, FLII, HLA-DMA, ITGA7, LCP1, MAP2K7, MDC1, NR2E3, PAFAH1B1, PIN1, POLA1, PRMT2, PRSS23, RASSF1, RNF141, RPE, RPN1, RPS17, RRAS, SAPCD1, SCAF11, TNFAIP6, TOP2A, TRIM2, XCL2

Column: ADVS-8-2101458-s008.xlsx-S_Table_8_2_TCGA_cell_death-Unnamed_182
Caption: Supporting Table 8.2  Click here for additional data file
Genes (31): ABCA8, ADRM1, ASNSD1, ATF6, BASP1, CNNM4, COA7, EIF4A2, ELAPOR1, EXOSC9, FAM86B1, GMNN, HLA-DMB, HTRA2, IHH, KLF9, LCK, LOX, MAGED1, MECOM, NCAPD3, NIN, ONECUT1, PLCG1, PPP2R2B, PROS1, RMND5B, SEPHS1, SNX16, TAC1, TNS3

Column: ADVS-8-2101458-s008.xlsx-S_Table_8_2_TCGA_cell_death-Unnamed_183
Caption: Supporting Table 8.2  Click here for additional data file
Genes (31): AAK1, ARL3, CACYBP, CDKL5, DACH1, DENND2D, EIF4E, FGF9, HLA-DOA, HPS1, KLF6, KLHL7, LGMN, MYD88, NADK2, NUP54, PAQR4, PCDH11Y, PFKFB1, POLR3D, PPP2R2A, SIMC1, SPRY2, TACR2, TIPE1, TMEM176A, TRNP1, TSPOAP1, UBLCP1, VRK1, ZNF614

Column: ADVS-8-2101458-s008.xlsx-S_Table_8_2_TCGA_cell_death-Unnamed_184
Caption: Supporting Table 8.2  Click here for additional data file
Genes (30): ABCA6, ARF3, BUB3, CAPZB, CDK6, DNAJC18, EIF4G1, EMC9, EMILIN1, ENHO, ETV1, FADS1, FANCI, FBXL12, FLNC, HLA-DOB, IGF2BP3, IMPA2, KCNJ10, MGAT5, MTCL2, NFATC2, OPRPN, PACSIN2, PML, PRSS2, PYGB, RFC1, TAC3, TIMP2

Column: ADVS-8-2101458-s008.xlsx-S_Table_8_2_TCGA_cell_death-Unnamed_185
Caption: Supporting Table 8.2  Click here for additional data file
Genes (32): AURKB, C16orf90, CDCA3, CDHR4, CDYL, CHMP7, CHRDL1, CYFIP1, DENND4C, DOCK7, EIF4G2, FLOT1, FOXD2, GLTP, GNPDA1, GPALPP1, HLA-DPA1, HSPA9, IFT25, ITGB3, MASP1, MMUT, PAPOLA, RPS6KL1, SLC7A5, SPATA24, TACR1, TAP1, TAT, TOLLIP, ZBTB32, ZNHIT2

Column: ADVS-8-2101458-s008.xlsx-S_Table_8_2_TCGA_cell_death-Unnamed_186
Caption: Supporting Table 8.2  Click here for additional data file
Genes (32): ACTA2, ATP13A3, AZI2, BRD3, COL5A2, CYP2B6, EBI3, ECT2, ELK1, ERCC5, HECW1, HIF1A, HK2, HLA-DPB1, LAPTM5, LUM, MAPK8IP3, NDUFAB1, NUCB2, PALLD, PELI2, PHKG1, RLIG1, SEC24B, SLC16A2, SLC23A1, SNX19, SRMS, TAC1, TACR3, TRAPPC12, XAF1

Column: ADVS-8-2101458-s008.xlsx-S_Table_8_2_TCGA_cell_death-Unnamed_187
Caption: Supporting Table 8.2  Click here for additional data file
Genes (31): BCL11A, CFD, CSNK1E, DAB2, DUSP6, EHD1, EIF4E, EIF5B, EP300, EPHA4, ERBB2, ETV4, FBXL20, GNA13, GPT2, GSK3B, HHATL, HLA-DQA1, HOXA10, HSPA4L, NDUFB7, PELI1, PIEZO2, POLA2, PPM1B, PRR5, PRRX1, RUNX3, SPARC, TAOK1, TBXA2R

Column: ADVS-8-2101458-s008.xlsx-S_Table_8_2_TCGA_cell_death-Unnamed_188
Caption: Supporting Table 8.2  Click here for additional data file
Genes (30): ACAT1, AKT1, ASPNAT, BAG3, CHEK2, DNAJB4, DUSP12, E2F8, ELAC1, FIGNL1, GEMIN2, GLCCI1, HELLS, HIPK2, HLA-DQA2, JAK2, KCTD12, KIAA0319, LRP5, MAVS, MIPEP, NCOR2, PPP1R14B, PRKACB, PXDN, RBP5, RIPOR2, STAT5B, TRH, TRIM33

Column: ADVS-8-2101458-s008.xlsx-S_Table_8_2_TCGA_cell_death-Unnamed_189
Caption: Supporting Table 8.2  Click here for additional data file
Genes (30): ADGRL1, AKT2, AMOT, ARHGAP6, BCL11A, CISH, CTRC, EEF2KMT, FBXO28, GDF3, GLYATL1, GTF2IRD1, HLA-DRB1, MMP14, MMP9, MTHFS, N4BP2L2, NLRC4, NME5, NUP133, PCNX4, PDK4, PRKCZ, PSMG3, RAB3D, RBBP8, SLAMF8, TAP2, TRHR, TRIM59

Column: ADVS-8-2101458-s008.xlsx-S_Table_8_2_TCGA_cell_death-Unnamed_190
Caption: Supporting Table 8.2  Click here for additional data file
Genes (30): CERT1, CYP8B1, CYS1, DCTN4, FAM107A, GSTO1, HLA-DRB3, IFIH1, INO80B, KANK1, KCTD2, KIAA0930, MAP3K7, N4BP2L2, PPARD, PPFIA3, PRKCD, PTK2B, RINL, RNF114, SIGIRR, SLC5A6, SMURF2, TACC3, TEDC1, TGFB2, TRIO, TRPV6, USO1, VEGFB

Column: ADVS-8-2101458-s008.xlsx-S_Table_8_2_TCGA_cell_death-Unnamed_191
Caption: Supporting Table 8.2  Click here for additional data file
Genes (29): ALDH6A1, ANAPC15, BCL2, CD276, FCGR1A, GAREM1, H2BC5, HIPK3, HLA-DRB5, HP1BP3, IGF2BP3, IPPK, LAMA4, MAPK1, MASP1, MTFP1, NIT2, PITPNB, PLD1, PTK7, SCAPER, SERINC5, SLC12A4, SMARCD2, SPA17, STAT5B, TRPC3, VAV3, ZNF235

Column: ADVS-8-2101458-s008.xlsx-S_Table_8_2_TCGA_cell_death-Unnamed_192
Caption: Supporting Table 8.2  Click here for additional data file
Genes (28): ACOX2, AKIRIN2, ARHGEF10, BMP2K, CDC42EP4, DBX1, DFFB, DTWD1, EGLN1, ETNK2, FHIP1B, GPX3, HDHD5, HELLS, HLA-F, KLF13, LITAF, MAPK3, RELA, RENBP, RPL41, SLC16A5, SLIT1, SLU7, SMIM8, TAF9, TRPC6, ZNF93

Column: ADVS-8-2101458-s008.xlsx-S_Table_8_2_TCGA_cell_death-Unnamed_193
Caption: Supporting Table 8.2  Click here for additional data file
Genes (28): ACTR3B, AGA, BCL2L1, CHKA, CYB5R2, ETFDH, FBXO9, FCGR2B, FTSJ1, GRK6, HLA-G, IL2RA, INPP5A, ITGB7, MAP2K1, MYO3A, NDUFA1, NDUFB2, NRAP, PDE9A, PIPOX, PLCL2, RCN2, SP100, TBX15, TNC, TNFSF9, WDR46

Column: ADVS-8-2101458-s008.xlsx-S_Table_8_2_TCGA_cell_death-Unnamed_194
Caption: Supporting Table 8.2  Click here for additional data file
Genes (27): BCL2A1, CAT, CHD1, CTCF, DEFB135, DGCR6, DNAJB2, ECHDC2, ETNK1, F3, FCGR3A, GSDME, ID2, IFITM2, LAMA4, MAP2K2, MSH6, NEIL3, NR4A1, PER2, TBC1D8B, TIMP1, TOR3A, TRPC1, TUBA1C, TUBD1, ZHX3

Column: ADVS-8-2101458-s008.xlsx-S_Table_8_2_TCGA_cell_death-Unnamed_195
Caption: Supporting Table 8.2  Click here for additional data file
Genes (26): CD40, CDR2L, CREBZF, CXCL11, DEFB136, DIAPH2, DNAJA1, FOSL2, FOXL2, HRAS, INVS, MAP2K6, MARVELD2, NCALD, PGM3, PLCG2, PSMA4, RBBP9, RNF182, RUBCN, SLC7A11, STC1, TTC38, UTS2, ZFAND1, ZNF329

Column: ADVS-8-2101458-s008.xlsx-S_Table_8_2_TCGA_cell_death-Unnamed_196
Caption: Supporting Table 8.2  Click here for additional data file
Genes (26): ALKBH8, BCLAF1, BMAL1, CLDN3, COL12A1, DEFB134, DPY30, EIF2AK2, HSPA5, ITPKB, KIAA0930, LDAH, NLRP1, NUDT2, NUP98, PAGR1, PARD6A, PCCA, PHTF1, PTGS2, SELP, SLC35D3, SMAD7, TMEM168, TMEM176A, ZNF518A

Column: ADVS-8-2101458-s008.xlsx-S_Table_8_2_TCGA_cell_death-Unnamed_197
Caption: Supporting Table 8.2  Click here for additional data file
Genes (27): ACVRL1, ARHGAP45, CCDC85B, CMC4, CTDSPL, DAGLA, DEPTOR, DOLK, ELANE, FANCA, FEM1B, GBE1, ICAM1, LYSMD3, MEPCE, MLANA, OSR2, PDGFRA, PRDM2, PRL, RAB33A, RFC3, RPS6KA1, SEC31A, SELENON, WNT7B, ZNF24

Column: ADVS-8-2101458-s008.xlsx-S_Table_8_2_TCGA_cell_death-Unnamed_198
Caption: Supporting Table 8.2  Click here for additional data file
Genes (26): ABRAXAS2, ADAM9, CCKBR, CHRNG, FUCA1, GFRA2, ICAM2, IGSF3, KIF2C, LOXL2, LSM1, NAGA, PACSIN1, PDLIM2, PEX26, PRLR, RPS6KA2, SLC1A4, SPEM1, TMEM63A, TNKS, UBE2L6, UBOX5, YWHAB, ZNF24, ZNF638

Column: ADVS-8-2101458-s008.xlsx-S_Table_8_2_TCGA_cell_death-Unnamed_199
Caption: Supporting Table 8.2  Click here for additional data file
Genes (26): ALDH1B1, ATG10, B2M, GDPD1, GPR68, GPRC5B, GSTM4, HOMER1, HOXB5, ICAM3, KCNA5, KLRK1, MAP1A, MAPK10, MCL1, MSX1, NCOA6, PFDN2, PHGDH, PHTF1, PPOX, PTX3, RPS6KA3, SMTN, TIPARP, ZNF773

Column: ADVS-8-2101458-s008.xlsx-S_Table_8_2_TCGA_cell_death-Unnamed_200
Caption: Supporting Table 8.2  Click here for additional data file
Genes (25): ALAS1, AP1G2, BBC3, BRCA1, C6orf118, CCDC9, FGA, FUCA1, ICAM4, INAVA, KIFAP3, LPIN1, MAST2, PSMB8, QRFPR, RBP5, RNF103, RNF122, RPS27A, SERPINH1, TMEM88, TRPM4, TTK, TUBAL3, UCK2

Column: ADVS-8-2101458-s008.xlsx-S_Table_8_2_TCGA_cell_death-Unnamed_201
Caption: Supporting Table 8.2  Click here for additional data file
Genes (26): ABCB6, BGN, DPP7, EFNA4, IKBKB, KCNE3, KIF2A, MAX, NLK, NLRP5, NQO2, NUP107, PHTF1, POMK, PROK1, PWP1, RAI14, RAMP1, RCHY1, RPAP3, S100A12, TNRC6B, TRIM32, TRIP10, ZFPL1, ZNF302

Column: ADVS-8-2101458-s008.xlsx-S_Table_8_2_TCGA_cell_death-Unnamed_202
Caption: Supporting Table 8.2  Click here for additional data file
Genes (25): BLCAP, CCPG1, FLVCR1, FOXO1, ITGAL, LBR, MCHR2, MYBL1, NIT1, NRARP, P2RY13, PELI2, PUM3, S100B, SEC14L1, SLFN13, SNX16, SPATA13, TDRD7, TIAL1, ZC3HC1, ZCCHC24, ZIC4, ZNF10, ZNF195

Column: ADVS-8-2101458-s008.xlsx-S_Table_8_2_TCGA_cell_death-Unnamed_203
Caption: Supporting Table 8.2  Click here for additional data file
Genes (25): CASR, CNTFR, CYTH2, FMO2, FOXO3, GASK1B, GPC1, IER3, ITGAV, KLF6, MOB4, NAB1, PELI1, PKDCC, RAB23, RAB3D, RALA, RCBTB2, RMDN3, RNF19B, SAA1, SIGIRR, TOM1, TRIM22, UBXN6

Column: ADVS-8-2101458-s008.xlsx-S_Table_8_2_TCGA_cell_death-Unnamed_204
Caption: Supporting Table 8.2  Click here for additional data file
Genes (24): ADAM19, AURKB, BET1L, CFB, CLTB, CREB5, CYFIP2, DEPDC1B, DYNC1LI1, F11R, GNS, HACD4, IFIH1, IGFBP5, ITGB1, KISS1R, NME3, NUCB1, PTAFR, RAP1GAP2, RILPL1, TRMT10C, ZBTB45, ZC3H13

Column: ADVS-8-2101458-s008.xlsx-S_Table_8_2_TCGA_cell_death-Unnamed_205
Caption: Supporting Table 8.2  Click here for additional data file
Genes (25): ASPHD2, ATOX1, ATXN10, BMP2, CASP2, EIF2B1, EXOC6B, GPR65, IAPP, ITGB2, LTBP3, MAPK12, MID1, NIN, PADI1, PIK3CA, PINX1, PTPN1, SLCO4A1, SORL1, SQSTM1, TAB2, TARS1, TEX9, WTAP

Column: ADVS-8-2101458-s008.xlsx-S_Table_8_2_TCGA_cell_death-Unnamed_206
Caption: Supporting Table 8.2  Click here for additional data file
Genes (25): APBB2, CAP1, CCL5, CD93, CKS1B, CLMB, GADD45A, HK1, HSPH1, ITGB5, LPAR1, NOD2, NUP160, NUP205, PALLD, PIK3R3, PLD3, PLPP1, PTPN2, RBM6, SARM1, TMPRSS15, TOR3A, ZBTB43, ZNF503

Column: ADVS-8-2101458-s008.xlsx-S_Table_8_2_TCGA_cell_death-Unnamed_207
Caption: Supporting Table 8.2  Click here for additional data file
Genes (25): ATP1B1, BAK1, CAV2, DEPTOR, DGKE, EFHD1, ENDOD1, FANCF, FLNB, GATAD2A, HOOK1, IFIH1, ITGB7, NAV3, NCR1, PGLS, PNPT1, PSME3, PTPN6, SH2B2, SLC44A4, SMC6, TRIM22, VANGL1, ZNF202

Column: ADVS-8-2101458-s008.xlsx-S_Table_8_2_TCGA_cell_death-Unnamed_208
Caption: Supporting Table 8.2  Click here for additional data file
Genes (25): CACUL1, CCDC86, DGKD, GPHN, HK1, ITK, MT4, NOXO1, PDLIM3, PLA2G4A, PLGRKT, PRDM5, PSMB9, PSME4, RAF1, RBSN, RGL1, RRP1, STAT1, TLN2, TOX, UROS, WFS1, ZNF397, ZSCAN5A

Column: ADVS-8-2101458-s008.xlsx-S_Table_8_2_TCGA_cell_death-Unnamed_209
Caption: Supporting Table 8.2  Click here for additional data file
Genes (25): CLDN9, DONSON, FIG4, GCSH, GNA11, ITPR2, LGALS3, LGALS8, MAP2K4, MCFD2, MTRF1, NPFF, NUP210, PNOC, PPIC, RANBP2, RGCC, RND3, SH3BGRL2, SLC3A2, SMS, SPHK1, STRN3, TUBB4B, ZDHHC3

Column: ADVS-8-2101458-s008.xlsx-S_Table_8_2_TCGA_cell_death-Unnamed_210
Caption: Supporting Table 8.2  Click here for additional data file
Genes (25): ABI3BP, ACOT6, BRWD1, CARD9, CCK, CD86, COPS2, CSPG5, FAM86B2, GPM6B, H2BC12L, HSPA1A, HSPA1L, IGL, ITPR3, KLHL5, MYD88, PHLPP1, PLA2G2E, RELA, SDR39U1, SLC2A1, TLR4, TNFAIP1, ZNF264

Column: ADVS-8-2101458-s008.xlsx-S_Table_8_2_TCGA_cell_death-Unnamed_211
Caption: Supporting Table 8.2  Click here for additional data file
Genes (25): AQR, ARF1, ARL5A, CCKAR, CDC37, DEFB131A, FBXW11, GHDC, GSTM2, HSPB2, IRF8, MCL1, NUP35, OCA2, PARVA, PAX8, PIAS1, POLR2A, PPP3CB, RNASEL, S100A4, SIX3, SNX7, TSPYL2, USE1

Column: ADVS-8-2101458-s008.xlsx-S_Table_8_2_TCGA_cell_death-Unnamed_212
Caption: Supporting Table 8.2  Click here for additional data file
Genes (24): BCAR1, BTD, CCKBR, CCL2, CD9, COTL1, CYP4F3, DICER1, ENG, GADD45G, GTF2F2, IFT27, KCNH2, KIF2A, PLK3, PRIM1, RPS27A, RRBP1, SPTBN1, THBD, TRIM21, UBR2, USP32, ZKSCAN3

Column: ADVS-8-2101458-s008.xlsx-S_Table_8_2_TCGA_cell_death-Unnamed_213
Caption: Supporting Table 8.2  Click here for additional data file
Genes (22): AKR1C3, ARSB, C11orf68, CCDC28A, CCSAP, CD164, CFAP126, CPEB3, EDN2, ETNK1, ICOSLG, IGFBP2, KALRN, KIF3C, LGALS8, MAP4, NOD2, PXMP4, RPL7, TANC1, USP13, XPA

Column: ADVS-8-2101458-s008.xlsx-S_Table_8_2_TCGA_cell_death-Unnamed_214
Caption: Supporting Table 8.2  Click here for additional data file
Genes (24): ASXL1, BCL11A, BTN2A2, CDK5RAP2, CEBPG, CRYGC, CUL5, CXCL11, ETNK1, F2RL3, FAM228A, GSDMD, GUCY1B1, KIF5A, KLK9, MAP2K4, METTL13, NHSL2, OSBPL5, PLEKHF2, RUNX1, SUCO, UBR4, ZBP1

Column: ADVS-8-2101458-s008.xlsx-S_Table_8_2_TCGA_cell_death-Unnamed_215
Caption: Supporting Table 8.2  Click here for additional data file
Genes (24): ALOX5AP, BDH1, C22orf39, CD84, CNDP2, CSRNP3, DGKI, DYNLT3, FAT1, HGSNAT, IBTK, JPT1, KIF5B, LRWD1, NAIP, PRTN3, SEC61G, SHC1, SRSF7, ST6GAL1, TCIM, THUMPD2, TRUB2, ZBTB38

Column: ADVS-8-2101458-s008.xlsx-S_Table_8_2_TCGA_cell_death-Unnamed_216
Caption: Supporting Table 8.2  Click here for additional data file
Genes (24): ABCD4, ATPAF2, BHMT2, CCNH, CPVL, EBF3, GNAO1, GPR176, IDE, IFI35, IRGM, IZUMO3, KIR2DL1, KNTC1, LPAR2, MAP3K7, MTARC2, NR4A2, NUP188, RPS6KC1, SRP54, TLR4, TMCO4, TNFAIP2

Column: ADVS-8-2101458-s008.xlsx-S_Table_8_2_TCGA_cell_death-Unnamed_217
Caption: Supporting Table 8.2  Click here for additional data file
Genes (22): ANK2, ARHGAP19, BTK, CLU, COPB2, CPOX, DNMT1, ERLIN2, FOS, GEM, KIR2DL2, KLHL42, MTR, OPN4, PCDH7, PLA2R1, RHAG, SARS2, TSPO, UIMC1, WFS1, ZHX2

Column: ADVS-8-2101458-s008.xlsx-S_Table_8_2_TCGA_cell_death-Unnamed_218
Caption: Supporting Table 8.2  Click here for additional data file
Genes (23): ARMC7, ASS1, CIAO1, COQ10B, CTSC, CXCL9, DDIT3, DYNLT3, EGLN2, EHD4, GNG8, HERPUD2, IPO4, KIR2DL3, MAT2B, OXSR1, PI4KB, PTPRF, PTPRN, RIGI, TADA3, TLR1, TNNT1

Column: ADVS-8-2101458-s008.xlsx-S_Table_8_2_TCGA_cell_death-Unnamed_219
Caption: Supporting Table 8.2  Click here for additional data file
Genes (24): ATG5, DNASE1L1, DPYSL3, GNA14, HEATR1, KIR2DL4, LAMB4, LLGL2, MKRN1, OSBPL6, OSGIN1, PENK, SERPINB8, SKP1, SNX10, STK17B, TEAD1, TLR2, TMEM132C, TSC22D2, TSKU, TTPAL, UBE2H, UBR2

Column: ADVS-8-2101458-s008.xlsx-S_Table_8_2_TCGA_cell_death-Unnamed_220
Caption: Supporting Table 8.2  Click here for additional data file
Genes (24): BAZ2B, CD2, CDK1, GTF3C2, IFT57, IL10RB, INO80E, JAG2, KIF15, KIR2DS1, LMTK2, MAP2K3, MKI67, NUP62, PKD1, PLA2G4C, SLC17A2, SMC3, SOS1, SP2, TLR3, VDAC1, WNT5B, ZNF185

Column: ADVS-8-2101458-s008.xlsx-S_Table_8_2_TCGA_cell_death-Unnamed_221
Caption: Supporting Table 8.2  Click here for additional data file
Genes (22): ACADVL, AGO2, AMDHD1, AP2A2, CCNH, CDKN1C, DCBLD2, FMO2, HEXIM1, KIF1A, KIR2DS2, LY96, NXNL2, POM121, PSMD13, RBM5, SLC25A16, SLC33A1, SP100, TADA2A, TIMM22, TLR4

Column: ADVS-8-2101458-s008.xlsx-S_Table_8_2_TCGA_cell_death-Unnamed_222
Caption: Supporting Table 8.2  Click here for additional data file
Genes (22): AATF, ADH4, ANP32A, ARG2, CAP1, CBFA2T2, CYB561, H2BC11, HSD11B2, IL15, KIF4A, KIR3DL1, MAP1B, MOK, MYEF2, NDFIP2, PER2, PRAME, PRKG2, SIDT1, STAT1, TLR5

Column: ADVS-8-2101458-s008.xlsx-S_Table_8_2_TCGA_cell_death-Unnamed_223
Caption: Supporting Table 8.2  Click here for additional data file
Genes (22): C1QA, CCN1, CCNB1IP1, CELSR2, CRIP2, CRTC3, CTF1, FAM162A, FOXM1, HTR4, JMJD6, KIR3DL2, LCA5, LCMT2, LPP, MZT1, PANX1, PGF, STAT2, TMEM258, TMSB15A, TUBB4B

Column: ADVS-8-2101458-s008.xlsx-S_Table_8_2_TCGA_cell_death-Unnamed_224
Caption: Supporting Table 8.2  Click here for additional data file
Genes (22): ANXA5, BCL2, BLM, CCNE2, COL4A6, DEFB105A, DST, GATA3, HCFC1, KLRC1, LHFPL2, LRRC27, MAP1LC3B, MMD, MOB4, PDCD1LG2, RSU1, STAT3, TNFAIP3, UBXN2A, UTP3, ZNF589

Column: ADVS-8-2101458-s008.xlsx-S_Table_8_2_TCGA_cell_death-Unnamed_225
Caption: Supporting Table 8.2  Click here for additional data file
Genes (22): ARID4B, C10orf88, C1QB, CACNA1G, COPS7B, DEFB106A, EPHB2, EXOC4, FOCAD, HSPA1L, IDO1, KLRD1, MTREX, PIK3C3, STAT5A, TBC1D1, TIAM1, TOM1L1, TTC1, UBE2L6, VAPA, WIPI2

Column: ADVS-8-2101458-s008.xlsx-S_Table_8_2_TCGA_cell_death-Unnamed_226
Caption: Supporting Table 8.2  Click here for additional data file
Genes (22): C1QC, CAP2, CPOX, CYFIP2, DDB2, DEFB107A, DGKA, FST, HOXA10, KCNK1, KLC1, LGALS4, MAP7D2, MYCL, PHKG2, POLE2, PPA2, RNF141, SRSF7, STAT5B, TIRAP, VPS26B

Column: ADVS-8-2101458-s008.xlsx-S_Table_8_2_TCGA_cell_death-Unnamed_227
Caption: Supporting Table 8.2  Click here for additional data file
Genes (22): ADAM8, AGRN, BIN3, BNIP1, BTD, C1S, CAV1, CNN2, DEFB108B, DNAJC17, FBXW11, GADD45A, KALRN, KIF11, NTN3, PIGF, SH3KBP1, SLX4IP, SYK, TCIRG1, UGCG, ZNF239

Column: ADVS-8-2101458-s008.xlsx-S_Table_8_2_TCGA_cell_death-Unnamed_228
Caption: Supporting Table 8.2  Click here for additional data file
Genes (22): ADAM17, C2, CCDC198, CIT, CLCN7, CLK1, CNTF, DEFB110, DGAT2, DYNC1LI1, GCC1, KIF22, OAS2, PLAAT3, PLXNB2, POGLUT2, POLE2, PROS1, RPS20, SLC35E3, SNAPC1, SYNGR3

Column: ADVS-8-2101458-s008.xlsx-S_Table_8_2_TCGA_cell_death-Unnamed_229
Caption: Supporting Table 8.2  Click here for additional data file
Genes (22): ACOT9, BACE1, C3, C5orf47, CNOT4, CYP1A2, DEFB112, EGR1, EPHA2, FAF2, FLNA, GADD45B, KIF3A, KRAS, MAP3K7, RBL2, RBMS1, TCAF1, TNFRSF10B, TSG101, YES1, ZNF385A

Column: ADVS-8-2101458-s008.xlsx-S_Table_8_2_TCGA_cell_death-Unnamed_230
Caption: Supporting Table 8.2  Click here for additional data file
Genes (22): ATP9A, COL2A1, DEFB113, GTF2IRD2, HSP90B1, ICAM1, ID2, ITGA7, KCTD9, MTTP, NIP7, PEDS1-UBE2V1, POLR1F, RNPS1, RTL6, SERPINF1, SLC38A2, STIP1, TARBP2, TEC, WDR48, ZBTB22

Column: ADVS-8-2101458-s008.xlsx-S_Table_8_2_TCGA_cell_death-Unnamed_231
Caption: Supporting Table 8.2  Click here for additional data file
Genes (22): B3GALT1, CDC5L, CHAC1, DEFB114, DEPTOR, FAM20A, GADD45A, GSE1, HYAL1, INTS1, IRF7, ITGA2, KCNK2, LCK, MPLKIP, MRNIP, MYL9, SH2D3C, TPR, TRAF2, TREX1, ZRSR2

Column: ADVS-8-2101458-s008.xlsx-S_Table_8_2_TCGA_cell_death-Unnamed_232
Caption: Supporting Table 8.2  Click here for additional data file
Genes (20): AP3M2, BMP7, DEFB115, DYNLT3, GCNT1, ID4, IL11, KDELR3, KLF11, LCP2, LRP2, OTUB2, RPP25, SCNM1, SFRP1, SH3BGR, SIRT4, TRAF3, TRAF6, TRIM33

Column: ADVS-8-2101458-s008.xlsx-S_Table_8_2_TCGA_cell_death-Unnamed_233
Caption: Supporting Table 8.2  Click here for additional data file
Genes (20): ACTA2, ATG2A, BUB1, CLDN3, COG1, DEFB116, ENO3, ERCC5, GNPDA1, GOLGA5, HELZ, LNPEP, MBD3, OSBPL3, PLK1, PPP1R11, THYN1, TRAF6, UBE2I, UBE2L6

Column: ADVS-8-2101458-s008.xlsx-S_Table_8_2_TCGA_cell_death-Unnamed_234
Caption: Supporting Table 8.2  Click here for additional data file
Genes (21): AGK, ARHGAP5, C4A, CD247, CDK5, DECR2, DEFB119, EOLA1, ICAM2, IRGQ, KLF4, LYN, MYO1A, POLR2A, PSRC1, SEC63, SLC48A1, SLC4A1AP, TMEM80, TYK2, WIPF1

Column: ADVS-8-2101458-s008.xlsx-S_Table_8_2_TCGA_cell_death-Unnamed_235
Caption: Supporting Table 8.2  Click here for additional data file
Genes (20): BACH2, C4BPA, DEFB121, HILPDA, MDM2, NR2C2, NUCLEOLIN, NUP43, PARN, PHLDA3, PLCB2, RC3H2, SKA2, SLC20A1, STAT6, TARDBP, THY1, UBA52, USP8, ZNF516

Column: ADVS-8-2101458-s008.xlsx-S_Table_8_2_TCGA_cell_death-Unnamed_236
Caption: Supporting Table 8.2  Click here for additional data file
Genes (21): ATP5F1C, BET1, C4BPB, CCPG1, CILK1, DEFB123, DLGAP5, EFHD1, ETV5, FAM151B, FIG4, FOXO4, GYS1, MGAT2, NUP62, PUDP, RPL30, SGSM2, TSC1, UBA7, UNC5C

Column: ADVS-8-2101458-s008.xlsx-S_Table_8_2_TCGA_cell_death-Unnamed_237
Caption: Supporting Table 8.2  Click here for additional data file
Genes (21): ARHGEF10, C5, CAMTA2, COL5A2, DDX60, DEFB124, ECT2, FILIP1L, GREM1, IFRD1, ISG20, KLHL21, MRC1, MYO9A, P3H3, PMAIP1, SYNJ2BP, TMEM170A, TTN, UBE2E1, ZNF623

Column: ADVS-8-2101458-s008.xlsx-S_Table_8_2_TCGA_cell_death-Unnamed_238
Caption: Supporting Table 8.2  Click here for additional data file
Genes (21): ANO1, ANXA1, APBB1, ATXN3, CD14, DEFA1B, DEFB125, EHMT1, GLA, HPCAL1, ING3, MRPL57, MTERF4, OMP, PPP2R2A, SLC30A1, SULT1A2, TMX4, TRIM37, TWSG1, UBE2N

Column: ADVS-8-2101458-s008.xlsx-S_Table_8_2_TCGA_cell_death-Unnamed_239
Caption: Supporting Table 8.2  Click here for additional data file
Genes (21): ABCB1, ADGRG1, BEAN1, CORO1C, CREBZF, DEFB128, DEFB4B, ELOVL6, FCRLA, FNBP1, GNAI1, LAMA5, LGALS1, MGST3, NCF2, OLFML2B, RUSC1, SRSF8, STK17B, SUMO1, UPP1

Column: ADVS-8-2101458-s008.xlsx-S_Table_8_2_TCGA_cell_death-Unnamed_240
Caption: Supporting Table 8.2  Click here for additional data file
Genes (20): BABAM2, CA9, CALD1, CDK8, CPB2, CTPS1, DEFB130A, GGA3, GNAI2, GSTT2, HSPH1, METTL21A, NACC1, NCF4, PBX1, RRN3, SH2D1B, TBCA, VAV1, YTHDC1

Column: ADVS-8-2101458-s008.xlsx-S_Table_8_2_TCGA_cell_death-Unnamed_241
Caption: Supporting Table 8.2  Click here for additional data file
Genes (21): C6, CDC26, FES, H2AX, HNRNPDL, IFI44, INPP5D, MAP3K4, NCK1, NINJ1, PAQR4, PDS5A, PIKFYVE, RAPGEF3, RBP4, SMAD4, SOD2, UBE2V2, VCAM1, VDAC1, ZNF430

Column: ADVS-8-2101458-s008.xlsx-S_Table_8_2_TCGA_cell_death-Unnamed_242
Caption: Supporting Table 8.2  Click here for additional data file
Genes (21): ASS1, ATG16L2, BRD3OS, EIF1AX, ELOC, ESRRG, KRT14, MICA, MSX2, NEDD4, PELI3, RARS1, SH2D4A, SMC5, TACR2, TXN, UBR4, YES1, ZC3H6, ZNF239, ZNF841

Column: ADVS-8-2101458-s008.xlsx-S_Table_8_2_TCGA_cell_death-Unnamed_243
Caption: Supporting Table 8.2  Click here for additional data file
Genes (20): CCDC6, COL5A3, CREBBP, DHCR24, GALK1, HAS2, HEMGN, ITPKC, KCNA6, KYAT3, MFGE8, MTOR, NFKBIA, POLR2L, SLC6A14, TOP6BL, UVSSA, WDR33, YWHAB, ZNF165

Column: ADVS-8-2101458-s008.xlsx-S_Table_8_2_TCGA_cell_death-Unnamed_244
Caption: Supporting Table 8.2  Click here for additional data file
Genes (21): ARHGEF3, C7, CACNA1A, DMBT1, GTF3C1, IL13RA1, IRF9, KITLG, MED24, NFKBIB, NFYA, PCNX3, PLAUR, RICTOR, SBF1, SERPINF1, SLC1A2, SLN, ST3GAL6, TP53INP1, YWHAZ

Column: ADVS-8-2101458-s008.xlsx-S_Table_8_2_TCGA_cell_death-Unnamed_245
Caption: Supporting Table 8.2  Click here for additional data file
Genes (20): BCL2L2, C8A, CA8, CASTOR1, FYB1, MBOAT7, NFKBIE, PKP2, POLD3, PRSS8, SLK, SOCS1, TMEM8B, TMF1, TMIGD1, TMX1, TRIM25, UBE2O, ZBTB14, ZBTB16

Column: ADVS-8-2101458-s008.xlsx-S_Table_8_2_TCGA_cell_death-Unnamed_246
Caption: Supporting Table 8.2  Click here for additional data file
Genes (19): ARID4B, C19orf18, CELF1, ERO1A, FEZF1, FOXJ3, FYN, IL1R2, INTS3, JRK, LRIF1, NINJ2, NKIRAS1, NRAS, RRAS2, RSRC1, TES, TLR2, UFD1

Column: ADVS-8-2101458-s008.xlsx-S_Table_8_2_TCGA_cell_death-Unnamed_247
Caption: Supporting Table 8.2  Click here for additional data file
Genes (20): ABHD10, AGTPBP1, BAG3, CAB39L, CANX, CD207, CHPT1, CKLF, ENC1, GAS2L3, IFI6, NOTCH3, NUP37, PCYT1B, RCAN1, RNMT, SCCPDH, SEC24B, TTLL12, UBA52

Column: ADVS-8-2101458-s008.xlsx-S_Table_8_2_TCGA_cell_death-Unnamed_248
Caption: Supporting Table 8.2  Click here for additional data file
Genes (21): ATP6V1E1, CEBPB, CMA1, CRABP1, CRY2, DYNC1H1, GFI1, KIF1B, LAMA5, LRRC8E, NAXD, NID1, PAK1, PNPLA6, RNF144B, TNIP2, TRA2A, TSPAN5, UBA7, UROC1, ZNF18

Column: ADVS-8-2101458-s008.xlsx-S_Table_8_2_TCGA_cell_death-Unnamed_249
Caption: Supporting Table 8.2  Click here for additional data file
Genes (18): BLOC1S1, CHMP1B, CTSF, DYNC1H1, GJC1, HIKESHI, HSBP1, INF2, ITCH, KANK1, KIF3A, MAP2, NUP85, PAK2, PPP1R3C, SAXO6, SLC22A1, TOX4

Column: ADVS-8-2101458-s008.xlsx-S_Table_8_2_TCGA_cell_death-Unnamed_250
Caption: Supporting Table 8.2  Click here for additional data file
Genes (19): ACOT13, ARPC4, C8B, CENPC, GATD3, GPX3, IFIT3, KCNN1, MKLN1, NUP214, PGF, PRKN, RETSAT, RGS7, RRBP1, TAB3, TRIM59, UBE2J1, ULK1

Column: ADVS-8-2101458-s008.xlsx-S_Table_8_2_TCGA_cell_death-Unnamed_251
Caption: Supporting Table 8.2  Click here for additional data file
Genes (19): AAAS, COL5A3, GADD45A, GMPR2, GSTA4, HACD1, HINFP, MKI67, OGT, PGRMC1, PRPSAP1, RASGRP3, RNASE3, SLC25A53, STRADA, SUSD5, TOR1AIP1, TRAT1, UBE2D1

Column: ADVS-8-2101458-s008.xlsx-S_Table_8_2_TCGA_cell_death-Unnamed_252
Caption: Supporting Table 8.2  Click here for additional data file
Genes (20): ARIH1, BHLHE40, CAMK2A, CDC5L, EPM2AIP1, IGF1R, LBH, MAP3K14, MFSD6, PPP4R2, PTPN12, SAR1B, SKIC8, SMYD5, TBC1D9, TMEM127, TOB1, TYRO3, UBE2D2, XK

Column: ADVS-8-2101458-s008.xlsx-S_Table_8_2_TCGA_cell_death-Unnamed_253
Caption: Supporting Table 8.2  Click here for additional data file
Genes (20): ABL1, AGFG1, ANAPC13, ASB3, ATP2A2, ATR, BNIP5, CAMK2B, CCNT2, CIAO1, EGR2, HSPA9, INTS7, KCTD10, MIPEP, MLF1, RNF115, SNAPC1, UBE2D3, ZBTB41

Column: ADVS-8-2101458-s008.xlsx-S_Table_8_2_TCGA_cell_death-Unnamed_254
Caption: Supporting Table 8.2  Click here for additional data file
Genes (19): ACVR1, C8G, CAMK2D, CAPN5, DCTN4, DCUN1D2, E2F6, EDEM1, GABARAPL1, MIS18BP1, OGDH, PPARG, PPM1F, RCHY1, RIN2, SAG, SEMA3E, SNRNP25, STAMBP

Column: ADVS-8-2101458-s008.xlsx-S_Table_8_2_TCGA_cell_death-Unnamed_255
Caption: Supporting Table 8.2  Click here for additional data file
Genes (19): ANXA8L1, APEX2, CAMKK1, CCNL1, CLBA1, DHRS2, DUSP19, DYNC1I1, EXOSC4, FADS2, IFI44L, PDCD1, PNMA1, RALA, SEH1L, SH2B1, SPMAP2, UBE2N, ZNF669

Column: ADVS-8-2101458-s008.xlsx-S_Table_8_2_TCGA_cell_death-Unnamed_256
Caption: Supporting Table 8.2  Click here for additional data file
Genes (19): ANAPC5, C9, CASP1, CASP8AP2, CTSA, EIF1AX, ELOVL1, EMID1, FARSB, HMGA1, IFNB1, KLHL9, MMRN1, PHF3, RNF138, RRP15, TIMM8B, TKFC, TPI1

Column: ADVS-8-2101458-s008.xlsx-S_Table_8_2_TCGA_cell_death-Unnamed_257
Caption: Supporting Table 8.2  Click here for additional data file
Genes (19): ANAPC7, BRCC3, CUL1, DAPK1, DHCR7, GLDC, MAP4K3, MAPK7, PML, PSG9, RETSAT, SKAP1, SLC9B1, SNRPD3, STBD1, TRIM25, UBE2W, WNT5A, WSB1

Column: ADVS-8-2101458-s008.xlsx-S_Table_8_2_TCGA_cell_death-Unnamed_258
Caption: Supporting Table 8.2  Click here for additional data file
Genes (19): BTF3L4, CBR3, CHORDC1, CHPF2, HLF, JUN, KIF26A, LECT2, LUC7L2, MAPKAPK3, QTRT2, RAE1, RINT1, RNF138, SCN11A, UBE2G1, USP7, VEGFA, ZMYM4

Column: ADVS-8-2101458-s008.xlsx-S_Table_8_2_TCGA_cell_death-Unnamed_259
Caption: Supporting Table 8.2  Click here for additional data file
Genes (19): BTG3, CSMD3, DHRS7B, DHX58, EXOSC1, FBXO2, HEMK2, MBNL2, NPTXR, PAFAH1B2, PIK3R3, PMVK, POU3F4, PSMB8, RAB21, RBBP6, RFNG, SMAD6, UBE2J1

Column: ADVS-8-2101458-s008.xlsx-S_Table_8_2_TCGA_cell_death-Unnamed_260
Caption: Supporting Table 8.2  Click here for additional data file
Genes (17): BGN, DYRK2, EMSY, EVL, FBXW8, GLIPR2, GPHA2, GRK2, GSTM1, IKBKG, KPNA5, MID1, NFIB, NLRX1, NME6, S100A11, SRGAP2

Column: ADVS-8-2101458-s008.xlsx-S_Table_8_2_TCGA_cell_death-Unnamed_261
Caption: Supporting Table 8.2  Click here for additional data file
Genes (19): ANAPC11, CCDC57, CDCA3, CDR2, CHST9, CRYZL1, EMC6, FBXO6, GOLGA2, IFITM1, IGFBP5, IRF3, KEL, LMBR1L, NUDT6, RUVBL1, SIKE1, SP110, TRIM6

Column: ADVS-8-2101458-s008.xlsx-S_Table_8_2_TCGA_cell_death-Unnamed_262
Caption: Supporting Table 8.2  Click here for additional data file
Genes (19): AIF1, CENPE, FBXO4, IVNS1ABP, MCM3, MCUB, MEN1, NMT1, PIAS1, PNP, RSAD2, SP140, SUDS3, TRIM26, TVP23B, UBE2D4, UBE3B, ZBP1, ZRANB2

Column: ADVS-8-2101458-s008.xlsx-S_Table_8_2_TCGA_cell_death-Unnamed_263
Caption: Supporting Table 8.2  Click here for additional data file
Genes (19): CDH4, DYNC2LI1, EEF1D, FBXO3, IFI35, KDM5C, LMNB1, MID1, MIF4GD, NME7, NPAS3, OASL, PES1, SLC66A2, SLIT2, SOX1, TICAM1, UNC93B1, ZNRD2

Column: ADVS-8-2101458-s008.xlsx-S_Table_8_2_TCGA_cell_death-Unnamed_264
Caption: Supporting Table 8.2  Click here for additional data file
Genes (19): AP3B1, ARRDC2, ASB1, ATXN10, CCNE2, CYP1B1, DEFB126, ETFRF1, FAM174B, GBP1, GGNBP2, GM2A, GPC4, MFN2, MLKL, NXPH3, PLXDC2, SETD5, SOCS1

Column: ADVS-8-2101458-s008.xlsx-S_Table_8_2_TCGA_cell_death-Unnamed_265
Caption: Supporting Table 8.2  Click here for additional data file
Genes (18): AKR1C1, ASB4, ATR, DNAJC24, GBP2, IRS2, JPH2, LXN, MAP4, MOCS1, NOSIP, PREP, RSRC2, SFR1, SIK3, TENM4, TLR10, TLR2

Column: ADVS-8-2101458-s008.xlsx-S_Table_8_2_TCGA_cell_death-Unnamed_266
Caption: Supporting Table 8.2  Click here for additional data file
Genes (18): ALG6, ASB2, ATP5MJ, BANF1, CAPZA1, CBL, CRMP1, DYRK1A, G0S2, GH1, HSP90AA1, HYAL2, IFT122, IL11, OCEL1, RFC5, TRMO, VSIR
